Paper: PMC3878555
Source: Rummagene, which extracts columns of genes from supplementary tables. Genes are given as human symbols even where the study used another organism, and not in the table's order.

Column: BMRI2013-523415.pdf-1-Gene_name
Genes (16): ABCA4, APOE, B3GLCT, C3, CFB, CFHR3, COL10A1, DDR1, FBLN5, FILIP1L, HTRA1, LIPC, RAX2, TGFBR1, TLR3, TNFRSF10A

Column: BMRI2013-523415.pdf-1-Gene_name_1
Genes (15): ADAMTS9, ARMS2, C2, CETP, CFH, CFHR1, CFI, COL8A1, ERCC6, HMCN1, IER3, RAD51B, SLC16A8, TIMP3, VEGFA
